Source: Rummagene, which extracts columns of genes from supplementary tables. Genes are given as human symbols even where the study used another organism, and not in the table's order.

Genes (6): IL10 IL17A IL17F IL22 IL5 IL6
Column: Table_2.DOCX-0-Gene; Table_1.DOCX-0-Gene
Caption: control compared with genes of interest. Nucleotide sequences of the primers are listed in **Supplementary Table 1**  Click here for additional data file

Paper: PMC8452861
